Paper: PMC9603971
Gene lists read by software from the paper's tables and supplementary files (Rummagene). Names were converted to human gene symbols, whatever the organism studied; row order is not kept.

Column: ijms-23-12326.nxml--Primer
Caption: LOT: B099621906 were used. Primers were bought from Microsynth and sequences are shown in **Table 1**  Primer sequencesTBPACTBB2MHPRT1YWHAZGAPDHLEPFABP4CEBPαCD34PPARG1PPARG2hMMP1AGTR1
Genes (11): ACTB, AGTR1, YWHAZ, FABP4, B2M, GAPDH, HPRT1, LEP, PPARG, CD34, TBP
